Gene lists read by software from the paper's tables and supplementary files (Rummagene). Names were converted to human gene symbols, whatever the organism studied; row order is not kept.

Genes (20): ARAP1 BOD1L1 BRWD3 CORO1A CSF2RB DYSF FMNL1 H2AZ1 IL17RA LASP1 LITAF MCUB NOTCH1 PPP1R18 PREX1 RARA SMCHD1 SUSD6 TLE3 USP34
Column: pone.0219261.s003.docx-0-Gene
Caption: genes were significantly associated with miR-574-3p (P<2.8x10-6). The top 20 genes are shown in **S3 Table**  Top genes whose expression in blood was associated with miR-574-3p.A total of 1063 genes were identified (P<2.8E-6). (DOCX)  Click here for additional data file

Genes (19): DBNDD2 DNAH17 DUSP10 ELOVL1 EVI2A FA2H GJB1 GPR62 KLK6 LDB3 LHPP LIPE MLPH RHOG RNASE1 SLC47A1 TF THEMIS2 TMEM63A
Column: pone.0219261.s005.docx-0-Gene
Caption: Religious Orders Study and Rush Memory and Aging Project data.[27, 28] As shown in **S5 Table**  Top genes whose expression was associated with miR-574-3p in brain samples collected from the ROS/MAP project.Two genes were significant after Bonferroni correction (P<8.9E-7).(DOCX)  Click here for additional data file

Paper: PMC6687152
